Paper: PMC12306769
Source: Rummagene, which extracts columns of genes from supplementary tables. Genes are given as human symbols even where the study used another organism, and not in the table's order.

Column: pone.0327990.s005.xls-Sheet1-anno
Genes (262): ABCB1, ABCG2, ACOX1, ACSF2, ACSL4, ACVR1C, ADGRL4, ADH1C, ADH6, AGT, ANGPTL2, ANK3, ANPEP, ANXA1, APCDD1, APOBEC3B, APPL2, AQP8, ARFGAP3, B4GALNT2, BACE2, BASP1, BIRC3, BSG, C2CD4A, C4BPA, C4BPB, CARD6, CCL11, CCL18, CD274, CD38, CD55, CD93, CDH3, CDH5, CDKN2B, CFB, CHI3L1, CHP2, CHST15, CHST2, CLDN1, CLDN2, CLDN8, CLYBL, CNTN3, COL15A1, COL4A1, COL5A2, COL6A3, CSF2RB, CSGALNACT1, CSTA, CTHRC1, CTSK, CWH43, CXCL1, CXCL11, CXCL3, CXCL6, CXCL9, CXCR2, CYP4F12, CYYR1, DEFA5, DEFA6, DEFB1, DERL3, DHRS11, DMBT1, DNAI4, DOK3, DPP10, DUOX2, DUOXA2, ECSCR, EDN3, ELK3, ELL2, ENTPD5, EPHX2, ETFDH, F2RL2, FBXO6, FCGR3B, FCRL5, FMO5, FPR1, FSTL1, FUT8, G0S2, GBP1, GCNT2, GLCCI1, GNA15, GPX7, GPX8, GUCA2A, GUCA2B, GUCY1B1, GXYLT2, HEG1, HEPACAM2, HGF, HHLA2, HLA-DMA, HMGCS2, HSD17B2, HSD3B2, HSPB3, IDO1, IFIT3, IFITM2, IGFBP5, IGFBP7, IKBIP, IL13RA2, IL1RN, IL33, ISG20, ISX, KCND3, KLHL29, KLHL5, KYNU, LAMA1, LAMP3, LAX1, LCN2, LOXL2, LPCAT1, LRP8, LY96, MAOA, ME1, MEP1A, MEP1B, MGP, MIER3, MMP1, MMP10, MMP12, MMP3, MNDA, MS4A12, MSN, MT1M, MYEOV, NAAA, NCF2, NOS2, OLFM4, OSMR, P2RY1, P2RY8, PADI2, PAPLN, PAQR5, PARP8, PBLD, PCDH17, PCK1, PCSK1, PDE6A, PDPN, PECAM1, PF4, PFKFB3, PHLDA1, PHLPP2, PI3, PIGZ, PIM2, PITPNC1, PKIB, PLAU, PNOC, PPARG, PPARGC1A, PRKG2, PRRX1, PSAT1, PTGDR, PXMP2, RAB31, RBPMS, REG1A, REG1B, REG3A, REG4, RGS5, RHOU, ROBO1, RPS6KA6, RUNDC3B, S100A8, S100A9, S100P, SAMD9L, SDR16C5, SELENBP1, SELP, SERPINA1, SERPINA3, SERPINB5, SERPING1, SLA, SLC16A1, SLC16A14, SLC16A9, SLC17A4, SLC19A3, SLC22A5, SLC26A2, SLC30A10, SLC38A4, SLC39A5, SLC3A1, SLC4A4, SLC6A14, SLC6A6, SLC7A11, SLC7A5, SLCO4A1, SLPI, SOCS1, SPAG4, SPP1, SRD5A3, STEAP4, STS, SULF1, TCN1, TEX11, TFF1, TFPI2, TGM2, TIMP1, TLCD4, TMED6, TMEM158, TMEM45A, TMTC1, TNC, TNIP3, TRIB2, TRIM22, TRIM29, TRPM6, TSPAN7, TUBAL3, UBE2L6, UGT2A3, VAV3, VIPR1, VLDLR, VSIG1, VWF, WARS1, WNT5A, ZG16B

Column: pone.0327990.s007.xls-Supplementary_Table_S7-_Predict-Term
Genes (8): BCLAF1, FOXP3, IRF3, NFKB1, NOD2, STAT6, TP53, TRIM28

Column: pone.0327990.s007.xls-Supplementary_Table_S7-_Predict-Genes
Genes (5): ACSL4, DUOX2, NOS2, PSAT1, SOCS1
